Paper: PMC8884272
Gene lists read by software from the paper's tables and supplementary files (Rummagene). Names were converted to human gene symbols, whatever the organism studied; row order is not kept.

Column: fcvm-09-820962.nxml--Unnamed_0
Caption: the endoplasmic reticulum (ER), endosomes, lysosomes and endolysosomes, and recognize components of nucleic acids (**Table 1**)  TLRs and their ligandsLocalization: Cell surfaceTLR1TLR2TLR4TLR5TLR6TLR10Localization: IntracellularTLR3TLR7TLR8TLR9
Genes (10): TLR1 TLR10 TLR2 TLR3 TLR4 TLR5 TLR6 TLR7 TLR8 TLR9
